Paper: PMC8864137
Gene lists read by software from the paper's tables and supplementary files (Rummagene). Names were converted to human gene symbols, whatever the organism studied; row order is not kept.

Column: fncel-16-842090.nxml--NLI
Caption: ****  Individual characteristics of study participants related to spinal cord injury and initial management of heterotopic ossificationScintiT6T3C5C1C4C2C3T4T2
Genes (7): C2, C3, C4A, C5, CD1A, CD4, SLC25A5
